Paper: PMC5609890
Source: Rummagene, which extracts columns of genes from supplementary tables. Genes are given as human symbols even where the study used another organism, and not in the table's order.

Column: oncotarget-08-62900.nxml--Gene
Caption: (Invitrogen Inc., Carlsbad, CA, USA) according to the manufacturer's instructions. cDNA was synthesized from **1**  Polymerase chain reaction (PCR) primersGAPDHMMP1MMP3MMP13ADAMTS-5Col2A1AggrecanMMP1aSox 9
Genes (5): ADAMTS5, GAPDH, MMP1, MMP13, MMP3
